Gene lists read by software from the paper's tables and supplementary files (Rummagene). Names were converted to human gene symbols, whatever the organism studied; row order is not kept.

Genes (6): IL10, IL13, IL17A, IL2, IL4, IL5
Column: fnins-12-00687.nxml--Cytokine_type
Caption: Table **2**  Descriptive statistics of cytokine concentrations in samples obtained 5 and 45 min after stress inductionIFN-αIFN-γTNF-αIL-2IL-4IL-5IL-8IL-10IL-12p70IL-13IL-17A

Paper: PMC6176093
